Paper: PMC5006166 (part 3 of 26)
Source: Rummagene, which extracts columns of genes from supplementary tables. Genes are given as human symbols even where the study used another organism, and not in the table's order.

Column: srep32404-s2.csv--gene_4
Caption: Supplementary Information
Genes (2108): ABCA1, ABCA12, ABCA13, ABCA4, ABCA7, ABCB11, ABCC5, ABCC6, ABCF1, ABCG2, ABHD16A, ABHD17C, ABI3BP, ABLIM1, ABO, ABRAXAS2, ABTB2, ACAD11, ACAN, ACBD6, ACKR1, ACO1, ACOT9, ACOXL, ACSM1, ACSS1, ACTA2, ACTG1, ACTN4, ACVR1, ADA2, ADAD1, ADAM10, ADAM12, ADAM19, ADAM22, ADAM23, ADAM28, ADAM32, ADAMTS16, ADAMTS18, ADAMTS6, ADAMTS9, ADCY10, ADCY3, ADCY8, ADCY9, ADGRD1, ADGRF1, ADGRF5, ADGRG6, ADGRL2, ADPRS, ADRA1B, ADRA1D, AEBP1, AFAP1, AFF1, AFG2B, AGBL1, AGBL3, AGER, AGPAT1, AGTR2, AHI1, AHRR, AIF1, AIFM2, AIG1, AK5, AK9, AKAP1, AKAP12, AKAP13, AKAP6, AKAP7, AKAP9, AKNA, AKNAD1, AKR1C3, ALCAM, ALDH18A1, ALDH1A2, ALDH1L1, ALDH2, ALDH9A1, ALG6, ALK, ALMS1, ALOX15, ALPK1, ALPL, ALX4, AMPH, ANGPTL4, ANK1, ANK2, ANKMY2, ANKRD11, ANKRD12, ANKRD17, ANKRD22, ANKRD44, ANKS1A, ANKS1B, ANO2, ANO3, ANO4, ANPEP, ANXA4, ANXA5, ANXA6, ANXA9, AOAH, AOX1, AP1G1, AP1S3, APBB1IP, APCDD1, APEH, APLP2, APOBEC3H, APOC1, APOLD1, APOM, AQR, ARB2A, ARG1, ARHGAP11B, ARHGAP15, ARHGAP20, ARHGAP24, ARHGAP26, ARHGAP31, ARHGAP42, ARHGEF3, ARID1B, ARID3A, ARID5B, ARL15, ARMC9, ARNT2, ARVCF, ASCC2, ASPA, ASPH, ATE1, ATF6B, ATL1, ATM, ATOH7, ATP10A, ATP10B, ATP13A4, ATP2B4, ATP2C2, ATP6V0A4, ATP6V1B1, ATP6V1C2, ATP8A1, ATP8A2, ATP9A, ATXN1, ATXN2L, AUH, AUP1, AVEN, AVL9, AXIN1, B4GALNT3, BABAM1, BACE2, BACH1, BACH2, BAG6, BAIAP2, BAIAP2L1, BANK1, BANP, BAZ1B, BAZ2B, BBOX1, BBS5, BCAP29, BCAR1, BCHE, BCL11A, BCL11B, BCL2, BCL2L11, BCO2, BDNF, BEND7, BICD1, BID, BIN2, BLK, BLM, BMAL2, BMP5, BMP6, BMPER, BMPR1A, BNC2, BORCS7, BORCS8, BPIFA1, BPIFA3, BPIFC, BRD2, BRINP2, BRIP1, BSN, BTBD10, BTBD9, BTN2A1, BTN3A2, BTNL2, BTRC, C12orf75, C14orf132, C14orf39, C17orf78, C1QTNF7, C1orf159, C1orf174, C2, C22orf31, C2CD2, C6orf15, C6orf47, C6orf58, C7, C8B, C8orf34, CA10, CAB39L, CABS1, CACNA1A, CACNA1I, CACNA2D1, CACNA2D2, CACNA2D3, CACNA2D4, CACNB1, CACNG2, CADM2, CADM3, CADPS, CADPS2, CALCR, CALD1, CALN1, CAMK1G, CAMK2D, CAMK4, CAMKK1, CAMSAP1, CAMTA1, CAPN14, CAPSL, CAPZB, CARD9, CARMIL1, CASP8, CASP8AP2, CASQ2, CAST, CASZ1, CATSPER3, CATSPER4, CATSPERB, CAV2, CBX7, CCDC102A, CCDC148, CCDC170, CCDC3, CCDC33, CCDC62, CCDC69, CCDC81, CCDC91, CCHCR1, CCM2, CCND3, CCNY, CCR2, CD160, CD163, CD163L1, CD200, CD247, CD276, CD44, CD53, CD55, CD6, CD80, CDC37, CDC42, CDC42BPB, CDC42BPG, CDC42SE1, CDCA7L, CDH12, CDH13, CDH2, CDH23, CDH26, CDH4, CDH5, CDH6, CDH8, CDH9, CDK10, CDK12, CDK14, CDK5RAP1, CDK5RAP2, CDK6, CDK8, CDKAL1, CDKN1B, CDKN2A, CDKN2B, CDSN, CEACAM20, CELA1, CELF2, CELSR1, CEMIP, CEMIP2, CENPQ, CEP112, CEP152, CEP89, CEP95, CERS6, CES1, CES5A, CETP, CFAP44, CFAP47, CFAP58, CFAP77, CFB, CFDP1, CFH, CFHR3, CFTR, CHD6, CHN1, CHRM2, CHRM5, CHRNA1, CHRNA3, CHRNA5, CHRNG, CHST15, CHST3, CILK1, CILP, CILP2, CISD1, CKM, CLASP2, CLCN6, CLDN10, CLDN2, CLEC12B, CLEC16A, CLEC4M, CLPTM1L, CLTCL1, CLU, CLVS1, CLYBL, CMIP, CNDP2, CNOT1, CNOT2, CNTN1, CNTN4, CNTN5, CNTNAP2, CNTNAP4, CNTNAP5, COA8, COG3, COG5, COL11A1, COL11A2, COL12A1, COL13A1, COL14A1, COL17A1, COL18A1, COL19A1, COL1A2, COL23A1, COL26A1, COL27A1, COL2A1, COL4A2, COL4A3, COL4A4, COL5A1, COL8A2, COL9A3, COLEC12, COLGALT1, COMMD1, COMMD10, CORIN, CORO7, COTL1, COX7B2, CPB1, CPEB4, CPLX2, CPNE4, CPNE7, CPQ, CPT1A, CPVL, CRADD, CRB1, CREB3L2, CREB5, CREBL2, CRHR1, CRISPLD1, CRMP1, CRP, CRTC3, CRX, CRYL1, CSF1R, CSGALNACT1, CSMD2, CSMD3, CSNK2A1, CSRNP3, CSRP1, CST2, CSTA, CT83, CTDSPL, CTNNBL1, CTNND2, CTSH, CTU2, CUBN, CUL9, CUX1, CUX2, CWH43, CXADR, CXCL12, CYB5A, CYB5B, CYP1B1, CYP2C8, CYP4F22, CYP4F8, CYP7B1, CYRIB, CYTH1, DAAM1, DAB1, DAB2, DAGLA, DAP, DAPK1, DARS1, DBN1, DBNDD1, DBNL, DCBLD1, DCC, DCDC1, DCHS2, DCLK1, DCLK2, DCLK3, DCP1B, DCSTAMP, DCT, DCUN1D5, DDR1, DDRGK1, DDX39B, DEF8, DEFB125, DENND1B, DENND2A, DENND3, DENND4A, DENND4B, DEPDC5, DERA, DGKB, DGKH, DHRS3, DHX16, DIDO1, DIO1, DIP2C, DKK3, DLC1, DLG2, DMD, DMPK, DNAAF10, DNAH11, DNAH3, DNAH8, DNAH9, DNAJC16, DNAJC24, DNAJC6, DNASE2B, DNER, DNM3, DNTTIP1, DOCK1, DOCK3, DOCK4, DOCK5, DOCK7, DOCK8, DOK6, DOT1L, DPEP1, DPH2, DPP10, DPP8, DPY30, DPYD, DPYSL2, DRC4, DRD2, DROSHA, DSCAM, DSCAML1, DSE, DTHD1, DTNB, DTWD2, DTX4, DUS4L, DUSP14, DUSP16, DUXA, DYM, DYNC1I1, DZANK1, E2F1, EBF4, ECM2, EED, EEPD1, EFCAB11, EFCAB14, EFCAB6, EFEMP1, EFHC2, EHMT1, EHMT2, EIF2AK1, EIF2B3, EIF2S1, EIF3A, EIF3F, EIF3K, EIF3L, ELAVL4, ELF1, ELL, ELMO1, EMC8, EML2, ENAH, ENPEP, EPHA5, EPHX1, EPO, EPSTI1, ERAP2, ERBB4, ERC2, ERCC4, ERGIC1, ERO1A, ERO1B, ESR1, ESRRG, EVA1C, EXOC1, EXOC4, EXOSC2, EYA1, EYA2, EYA4, EYS, F13A1, F2, FA2H, FAM110B, FAM124B, FAM135B, FAM13A, FAM149A, FAM184B, FAM217A, FAM234A, FAM3C, FAM53B, FAM78B, FANCA, FARS2, FARSA, FAT3, FBLIM1, FBLN2, FBXL17, FBXL20, FBXL22, FBXL7, FBXO11, FBXO15, FBXO21, FBXO38, FBXO42, FBXW11, FCER1A, FDFT1, FECH, FEN1, FER, FERRY3, FGD5, FGD6, FGF10, FGF12, FGF14, FGG, FGGY, FHIT, FHOD3, FKBP6, FKTN, FLACC1, FLOT1, FLT1, FMN1, FMN2, FMNL2, FN1, FNBP1L, FNDC8, FOCAD, FOS, FOXE1, FOXN3, FOXO3, FRA10AC1, FREM1, FREM2, FRMD3, FRMD6, FRMPD4, FRY, FSTL4, FUT7, FXYD1, FYB1, G6PD, GABBR2, GABRB1, GABRG3, GADL1, GAL, GALNT14, GALNT17, GALNT18, GALNT5, GALNTL5, GALNTL6, GALP, GAREM1, GARIN2, GAS7, GATA3, GATAD2A, GBE1, GCKR, GEMIN7, GFAP, GFM1, GFOD1, GFRA1, GFRA3, GGT1, GIGYF1, GJB2, GLI2, GLI3, GLIPR2, GLIS2, GLIS3, GLT1D1, GLT8D2, GMDS, GNA12, GNA14, GNAO1, GNAS, GNG7, GNPTAB, GOLGA1, GOLGA3, GOLGB1, GOLM1, GP1BA, GP6, GPA33, GPANK1, GPM6A, GPR137C, GPR149, GPR158, GPR160, GPR183, GPR19, GPR37, GPR65, GPR88, GRB10, GRB2, GREB1, GRIA4, GRID1, GRID2, GRIK2, GRIK4, GRIN2A, GRIN2B, GRIP1, GRK4, GRK5, GRM1, GRM4, GRM5, GRM7, GRM8, GRXCR1, GSAP, GSDMA, GSDME, GSG1, GSTA4, GTF2H1, GTF2H4, GUCY1A1, GUCY1A2, GYPC, HAO1, HAPLN1, HBA1, HBB, HBG1, HBZ, HDAC4, HDAC5, HDAC7, HDAC9, HECW1, HEPHL1, HERC2, HFE, HHLA2, HIC2, HIF3A, HIP1, HIRA, HIVEP1, HIVEP3, HK2, HKDC1, HLA-B, HLA-C, HLA-DPA1, HLA-DPB1, HLA-DQA2, HLA-DQB2, HLA-DRA, HLA-DRB1, HLTF, HMCN1, HMCN2, HNF1A, HNF1B, HORMAD2, HOXC4, HPR, HPSE, HROB, HS3ST3A1, HS6ST3, HSD11B1, HSDL2, HSF2, HSP90AA1, HSPA14, HSPA1L, HSPB8, HSPE1-MOB4, HTR1E, HTR7, HUNK, HYCC1, HYKK, IBSP, ICAM3, ICAM5, IDO2, IFIT1B, IFNGR1, IFNL3, IFNLR1, IFRD1, IGF2BP1, IGF2R, IGLL1, IGSF21, IKZF3, IL10, IL12B, IL12RB2, IL13, IL17F, IL17RA, IL17RC, IL17RD, IL18R1, IL1RAP, IL21R, IL26, IL2RB, IL33, IL33R, IL36B, IL38, IL40, IL5RA, IL6R, IL7R, ILDR1, ILF2, ILF3, ILRUN, IMPG2, INAVA, INO80, INPP4B, INPP5A, INPP5B, INSIG2, INSR, INTS11, INTS13, IPCEF1, IPMK, IPO11, IPO8, IQSEC3, IRAG1, IRAG2, IRAK3, IREB2, IRF5, IRS1, ISG20, ISM1, ITFG1, ITGA8, ITGAM, ITGAX, ITIH1, ITIH5, ITPA, ITPK1, ITPKB, ITPR1, ITPR3, ITPRID1, ITPRID2, IVD, IZUMO1, JADE2, JAKMIP1, JAKMIP3, JARID2, JMJD4, JPH1, JPH3, KALRN, KANK1, KAZN, KBTBD12, KCNAB1, KCNAB2, KCNB1, KCND2, KCND3, KCNG2, KCNH1, KCNIP1, KCNIP4, KCNJ6, KCNK10, KCNK12, KCNK2, KCNK5, KCNMA1, KCNMB3, KCNN3, KCNQ1, KCNQ3, KCNQ4, KCNQ5, KCNT2, KCTD16, KDM1A, KDM3A, KHDRBS2, KIAA0040, KIAA0319L, KIAA1217, KIAA1549L, KIAA1958, KIF13B, KIF16B, KIF1B, KIF20B, KIF26B, KIF7, KIFC3, KIRREL1, KIRREL3, KITLG, KIZ, KLF12, KLF5, KLHL22, KLHL32, KLHL33, KLHL7, KMT5C, KPNA5, KRT1, KRT33A, KRT73, KSR2, KYNU, L3MBTL4, LACTB2, LAMA1, LAMA2, LAMA3, LAMB1, LAMC2, LARGE1, LARGE2, LARP6, LARS2, LBX1, LCOR, LCT, LDB2, LDLRAD4, LEKR1, LEPROTL1, LGALS13, LGR4, LHFPL2, LHFPL3, LHFPL6, LHX6, LILRB4, LIMCH1, LIN28A, LIN7C, LINGO2, LIPC, LLGL1, LNX2, LOXHD1, LOXL1, LPCAT1, LPIN2, LPP, LRIG1, LRP1, LRP2, LRP4, LRP5, LRPAP1, LRRC2, LRRC20, LRRC31, LRRC34, LRRC4C, LRRC7, LRRIQ4, LRRK2, LRRTM4, LSAMP, LSM11, LSM4, LTA, LTA4H, LTBP1, LTC4S, LTF, LUC7L, LUZP1, LXN, LY6G5B, LY6G6C, LY6G6F, LY6K, LYN, LZTR1, LZTS2, MACF1, MACROD2, MAD1L1, MAGI1, MAGI2, MAGI3, MAGOH, MAK, MAML1, MAMLD1, MAN2B2, MAOA, MAP2K5, MAP3K13, MAP3K19, MAP3K5, MAP3K7, MAP3K7CL, MAP4K4, MAPK4, MAPKAP1, MAPT, MARK3, MARK4, MAST4, MATN2, MBTPS2, MC1R, MCC, MCF2L, MCHR2, MCM3AP, MCM5, MCPH1, MCTP2, MDGA2, ME2, MEAF6, MECOM, MED24, MED27, MEF2C, MEF2D, MEGF9, METTL24, MEX3C, MFHAS1, MFN2, MGAT4C, MGAT5, MGAT5B, MGST2, MGST3, MIA3, MICAL2, MICB, MIIP, MIMS1, MINDY4, MIS18BP1, MITF, MKKS, MKX, MLF1, MLLT3, MME, MMP17, MMP2, MMP20, MMS22L, MN1, MNAT1, MOB4, MOGAT1, MORC1, MPP4, MPRIP, MRAS, MRPL37, MRPL4, MRPL43, MRRF, MS4A6A, MSH2, MSH3, MSH5, MSRA, MSRB3, MST1, MTAP, MTDH, MTG1, MTHFD2L, MTMR3, MTURN, MTUS1, MTUS2, MTX1, MUC16, MUC21, MUSK, MVB12B, MVK, MX2, MXI1, MXRA7, MYB, MYEF2, MYH14, MYH6, MYH7B, MYH9, MYL2, MYLK, MYLK4, MYNN, MYO16, MYO18B, MYO19, MYO1D, MYO5A, MYO5B, MYOF, MYOM2, MYPN, MYT1, NAA60, NAALADL2, NACA2, NACC2, NALCN, NALF1, NAP1L4, NAT8, NAV2, NAV3, NBEA, NCAM1, NCAM2, NCAPH2, NCKAP5, NCOA1, NCOA6, NCOR2, NDC80, NDFIP1, NDP, NDST1, NDST4, NDUFA13, NDUFB6, NDUFB9, NEDD4, NEDD4L, NEDD9, NEGR1, NELL1, NF1, NFASC, NFIB, NFIC, NFKB1, NFKBIL1, NFRKB, NHS, NIBAN1, NID1, NIN, NIPAL4, NKAIN2, NKAIN3, NKX2-3, NKX2-6, NLGN4X, NLRC5, NLRP1, NLRP11, NLRP13, NMNAT2, NOD2, NOL4, NOS1, NOTCH4, NOX4, NPAS2, NPAS3, NPLOC4, NPRL3, NR3C2, NR5A2, NRG3, NRIP1, NRP2, NRXN2, NSD1, NSF, NTM, NTMT1, NTN1, NTNG2, NTRK2, NTRK3, NUDCD1, NUDT17, NUDT8, NUFIP1, NUP205, NUP210, NUP35, NUP37, NUP58, NUP62, NWD2, NXPE1, NXPE4, NXPH1, NXPH2, OARD1, OAS3, OBP2A, OCA2, OLA1, OLFM3, OLFML2B, ONECUT3, OPCML, OPRM1, OPTN, OR10J1, OR12D3, OR2L13, OR51B2, OR51B5, OR51B6, OR51E2, OR51F1, OR51I1, OR52I2, OR8A1, OR9Q1, OSBP2, OSBPL10, OSBPL1A, OSBPL2, OSBPL3, OSBPL8, OSGIN1, OSMR, OSTM1, OTOG, OTOGL, OTUD3, P3H2, PACRG, PAG1, PALM2AKAP2, PALS1, PAPSS1, PARD3, PARK7, PARP1, PARVA, PATJ, PAX5, PAX8, PAX9, PBX1, PBX2, PC, PCCA, PCDH11X, PCDH15, PCIF1, PCMTD1, PCNT, PCSK2, PCSK5, PCSK6, PDE10A, PDE1A, PDE1C, PDE3A, PDE4A, PDE4B, PDE4D, PDE6C, PDE6D, PDE7A, PDGFD, PDILT, PDSS1, PDZRN3, PDZRN4, PEBP4, PELI2, PEX14, PFKP, PGLYRP3, PGR, PHACTR1, PHACTR3, PHEX, PHF2, PHF20, PHRF1, PIAS2, PIGN, PIGQ, PIGU, PIK3CB, PIK3IP1, PIP5K1B, PITPNC1, PITRM1, PIWIL4, PKD2, PKD2L1, PKIA, PKNOX2, PLA2G3, PLA2G4C, PLA2G6, PLAGL1, PLB1, PLCL1, PLCL2, PLCXD3, PLEKHA6, PLEKHA7, PLEKHD1, PLEKHG1, PLEKHM1, PLEKHM3, PLK3, PLOD1, PLPP3, PLS1, PLS3, PLXDC2, PLXNA2, PLXNA4, PMEPA1, PNKD, PNO1, PNPLA3, PNPLA5, PNPLA6, PODN, POLE, POLQ, POLR1D, POLR1H, POLR3C, POP4, POPDC1, POU2F1, POU2F3, POU5F1, PPA2, PPAN, PPARA, PPARD, PPARGC1A, PPFIBP1, PPFIBP2, PPHLN1, PPM1H, PPP1R12B, PPP1R18, PPP1R9B, PPP6R3, PPT1, PRB2, PRDM10, PRDM11, PRDM14, PRDM15, PRDM16, PREX2, PRICKLE2, PRIM2, PRKAA1, PRKAG2, PRKAR2B, PRKCA, PRKCB, PRKCH, PRKCQ, PRMT1, PRMT7, PRMT8, PROM1, PRPF18, PRR16, PRR5, PRR5L, PRRC2A, PRUNE1, PSAT1, PSCA, PSMA4, PSMB4, PSMD3, PSORS1C2, PTCHD1, PTGER3, PTGES, PTGFR, PTGIR, PTGS2, PTPDC1, PTPN14, PTPN2, PTPN21, PTPN9, PTPRC, PTPRD, PTPRJ, PTPRK, PTPRM, PTPRR, PTPRS, PTPRT, PUM1, PUS10, PVALEF, PXDNL, PXMP4, PYGL, PYROXD2, QSER1, QTGAL, RAB10, RAB14, RAB20, RAB3C, RAB40C, RAB5A, RAB6B, RABGAP1L, RAD1, RAD51B, RAI14, RALY, RANBP1, RANBP17, RANBP3L, RAPGEF1, RARRES1, RARS1, RASAL2, RASGEF1C, RASGRF1, RASGRF2, RASGRP3, RASL10B, RASSF5, RAVER1, RBFOX1, RBFOX2, RBM11, RBM26, RBMS3, RBP1, RCAN2, RCL1, RCVRN, RDH5, RECQL, RELA, RELN, REPS2, RERG, RFC2, RFT1, RFTN1, RFX2, RFX3, RGS14, RGS6, RHD, RIIAD1, RIMS1, RIN3, RING1, RIPK4, RIT1, RMDN2, RNF149, RNF150, RNF181, RNF182, RNF212, RNF220, RNF39, RNF43, RNF5, RNF7, RNLS, ROBO2, ROPN1, ROR1, ROR2, RORA, RORB, RPA3, RPE65, RPGRIP1L, RPRD2, RPS11, RPS6KA2, RPS6KA5, RPTOR, RRM1, RSBN1, RSPH1, RSPH14, RSPH4A, RSRP1, RSU1, RTEL1, RTF2, RTP3, RUBCN, RUNDC3B, RUNX1, RUNX1T1, RUNX2, RWDD1, RXFP2, RXRB, RYR3, S1PR2, SAFB2, SAMD12, SAMD14, SAMD4A, SAMD9, SAMD9L, SAMM50, SAR1A, SASH1, SATB1, SAXO1, SBF1, SBF2, SCAI, SCAND3, SCAPER, SCCPDH, SCD5, SCFD2, SCGB1A1, SCHIP1, SCML4, SCN1A, SCN2B, SCN3A, SCN7A, SCN8A, SCTR, SCUBE1, SDK2, SEC23A, SELENOW, SEMA3A, SEMA3C, SEMA3E, SEMA4G, SEMA5A, SEMA6B, SEMA7A, SENP6, SERAC1, SERGEF, SERINC5, SERPINA1, SERPINB5, SERPINE2, SERPINE3, SETBP1, SF3B1, SFMBT1, SFSWAP, SFTA2, SFTPD, SGCG, SGK1, SGMS1, SGPL1, SGSH, SGSM1, SH2B3, SH3BP5, SH3GL2, SH3TC1, SHANK2, SHISA6, SHISAL1, SHKBP1, SHROOM3, SIAH3, SIGIRR, SIM1, SIPA1L1, SIRT4, SIX6, SKAP1, SKIC2, SKIL, SLC10A7, SLC12A9, SLC13A1, SLC13A3, SLC14A1, SLC14A2, SLC15A1, SLC15A4, SLC17A3, SLC17A8, SLC18A2, SLC19A3, SLC1A2, SLC1A3, SLC22A1, SLC22A2, SLC22A3, SLC24A2, SLC24A3, SLC24A5, SLC25A37, SLC25A43, SLC26A3, SLC26A9, SLC28A1, SLC28A3, SLC29A3, SLC2A11, SLC2A13, SLC2A9, SLC30A6, SLC30A8, SLC34A1, SLC35F1, SLC35F3, SLC35F4, SLC36A4, SLC38A7, SLC39A1, SLC39A8, SLC45A2, SLC47A1, SLC4A4, SLC4A5, SLC5A11, SLC5A12, SLC67A1, SLC6A13, SLC6A20, SLC6A3, SLC6A5, SLC7A8, SLC8A1, SLC8A3, SLC9A1, SLC9A9, SLCO1B1, SLCO5A1, SLF2, SLIT1, SLIT2, SLIT3, SLX4, SMAD1, SMAD3, SMARCA4, SMC6, SMIM8, SMOC1, SMTN, SMU1, SMURF2, SMYD2, SMYD3, SNAP47, SNCA, SND1, SNRNP48, SNRPC, SNRPD3, SNTB1, SNTG1, SNX13, SNX24, SNX29, SNX9, SOAT1, SOD2, SORBS1, SORBS2, SORCS1, SORCS2, SORCS3, SORL1, SOX17, SOX5, SOX6, SP1, SP100, SPAG16, SPATA33, SPATA6L, SPATS2L, SPEF2, SPHKAP, SPINK8, SPIRE1, SPOCK3, SPON1, SPRED3, SPSB1, SPSB4, SPTA1, SPTBN4, SPTBN5, SQOR, SRBD1, SRCIN1, SRGAP1, SRP72, SRPK1, SRRM4, ST18, ST6GALNAC3, ST8SIA6, STAMBPL1, STARD3NL, STAT3, STAT5B, STIM1, STIMATE-MUSTN1, STK10, STK11, STK24, STK3, STK31, STK32B, STK32C, STK38L, STK39, STK40, STMN2, STON2, STOX1, STOX2, STPG2, STRN4, STXBP4, STXBP5, SULF2, SULT2B1, SUMF2, SUSD4, SUV39H2, SV2B, SV2C, SVEP1, SVIL, SYCE3, SYNDIG1, SYNE1, SYNJ2BP, SYNPO, SYT1, SYT14, SYT17, SYT9, TAB2, TACC1, TACC2, TACC3, TAF15, TAF3, TAF4, TAFA1, TAFA2, TAP1, TAP2, TBC1D21, TBC1D22A, TBC1D2B, TBC1D9, TBCA, TBCEL, TBCK, TBX10, TBX2, TBX21, TCERG1, TCF19, TCF3, TCF4, TCF7L1, TCF7L2, TCP11, TDO2, TECPR1, TECRL, TECTB, TEKTL1, TENM2, TENM4, TERT, TESK2, TESMIN, TET2, TEX36, TFAP2B, TFAP2D, TFB1M, TFDP2, TFF1, TFR2, TFRC, TGFB1, TGFB2, TGFBR2, TGFBR3, THBD, THOC1, THPO, THSD7A, TIAM1, TIAM2, TICRR, TIMELESS, TIMM21, TIMM23, TIMP2, TIMP3, TIPARP, TIRAP, TJAP1, TJP2, TLL1, TLN2, TLR1, TLR10, TM7SF2, TM9SF4, TMC1, TMCO1, TMEM108, TMEM131L, TMEM132B, TMEM132C, TMEM132D, TMEM183A, TMEM201, TMEM213, TMEM233, TMEM254, TMEM258, TMEM263, TMEM79, TMOD1, TMPO, TMPRSS15, TMPRSS4, TMPRSS6, TMTC1, TMTC2, TNFAIP3, TNFRSF11A, TNFRSF11B, TNFRSF13B, TNFRSF19, TNFSF15, TNIK, TNIP1, TNNT2, TNNT3, TNPO3, TNR, TNRC6B, TNXB, TOGARAM1, TOMM40, TOP3B, TOX2, TP63, TP73, TPPP, TRAM2, TRAPPC3, TRAPPC9, TRDMT1, TRDN, TREM1, TRIM10, TRIM31, TRIM41, TRMT2A, TRPM3, TRPS1, TSHZ2, TSLIG3B, TSPAN11, TSPAN14, TSPAN15, TSPAN18, TSPAN9, TSPEAR, TSPYL5, TTC3, TTC7A, TTC7B, TTLL11, TUBD1, TUBGCP3, TUSC3, TXNRD2, TYK2, TYMP, UBA6, UBASH3B, UBE2D2, UBE2J1, UBE2L3, UBE2Q2, UBE2V1, UBE3C, UBE4B, UBLCP1, UBQLNL, UBR7, UBXN10, UBXN11, UCK2, UGGT2, UGT1A10, UGT2B7, UGT3A2, UHRF1, ULK4, UMOD, UMODL1, UNC13C, UNC5C, UNC5D, UNCX, UPB1, UPK1B, UQCC1, UQCC2, URI1, UROC1, USP14, USP3, USP40, USP43, USP47, USP53, USP8, UTP25, UTRN, UTS2B, VANGL1, VARS2, VASH2, VAV1, VAV2, VAV3, VAX2, VEZT, VIT, VLDLR, VPS13B, VPS37A, VRK1, VRK3, VSTM1, VSTM2A, VSTM4, VWA7, WAPL, WASL, WDFY3, WDFY4, WDPCP, WDR12, WDR33, WDR37, WDR82, WHR1, WIPF1, WIPF2, WIPF3, WLS, WNK2, WNT16, WNT3A, WNT4, WSCD2, WWC1, WWOX, WWTR1, XIRP2, XKR4, XKR6, XKR9, XPO7, XRN1, XYLT1, YBX3, YDJC, YES1, YJEFN3, ZBP1, ZBTB11, ZBTB20, ZBTB38, ZBTB46, ZBTB7C, ZC3H3, ZC3HAV1, ZDHHC17, ZDHHC19, ZDHHC2, ZDHHC6, ZFAT, ZFHX3, ZFP90, ZFP91, ZFPM2, ZFYVE28, ZGPAT, ZMAT4, ZMIZ1, ZMYND11, ZNF112, ZNF165, ZNF207, ZNF229, ZNF276, ZNF282, ZNF311, ZNF318, ZNF366, ZNF385B, ZNF407, ZNF415, ZNF423, ZNF468, ZNF516, ZNF521, ZNF608, ZNF652, ZNF667, ZNF697, ZNF704, ZNF71, ZNF784, ZNF789, ZNF804B, ZNF81, ZNF831, ZNF844, ZRANB3, ZSCAN26, ZSWIM3
